Paper: PMC10903461
Gene lists read by software from the paper's tables and supplementary files (Rummagene). Names were converted to human gene symbols, whatever the organism studied; row order is not kept.

Column: BST-52-379.nxml-Table_1-Structural_description
Genes (9): BCS1L CCNB1IP1 HFM1 IHO1 MSH4 MSH5 PTGS1 SHOC1 SPO11
